Paper: PMC8147772
Gene lists read by software from the paper's tables and supplementary files (Rummagene). Names were converted to human gene symbols, whatever the organism studied; row order is not kept.

Column: cells-10-01098.nxml--Official_Gene_Symbol
Caption: P2Y2, P2Y4, P2Y6 and P2Y11 and three Gi-coupled, P2Y12-like receptors (P2Y12, P2Y13 and P2Y14) (**Table 1**)  Human P2Y receptorsP2Y1P2Y2P2Y4P2Y6P2Y11P2Y12P2Y13P2Y14
Genes (8): P2RY1, P2RY11, P2RY12, P2RY13, P2RY14, P2RY2, P2RY4, P2RY6
